Paper: PMC12203018
Gene lists read by software from the paper's tables and supplementary files (Rummagene). Names were converted to human gene symbols, whatever the organism studied; row order is not kept.

Column: pore-31-1612150.nxml-TABLE_1-Antibody
Genes (16): AMACR CA9 FH GATA3 GPNMB KIT KRT7 L1CAM MLH1 MME MSH2 MSH6 PMEL PMS2 PTEN SDHB
